Paper: PMC8667366
Gene lists read by software from the paper's tables and supplementary files (Rummagene). Names were converted to human gene symbols, whatever the organism studied; row order is not kept.

Column: 12916_2021_2186_MOESM5_ESM.xlsx-Sheet1-Table_S4_Unique_genes_with_drug-gene_interaction_of_directional_effects_on_14_psychiatric_disorders
Caption: all the analyzed pleiotropic genes there are 342 unique ones which are associated with 63**5**  Additional file 5: Table S4. Unique genes with drug-gene interaction of directional effects on 14 psychiatric disorders
Genes (338): PPA2, MPL, CADM2, TIE1, PRKD1, PTK6, CSNK1G2, ATP2A1, EP300, ADH1C, ADRM1, CACNA1I, FOLR3, TUBA1B, KCNB1, CRTC2, PSMD5, ASIC2, CA14, PDE1C, SLC1A2, CTNNB1, CYP2D6, CHRNB4, CPS1, CAMK2B, RPS6KA2, FES, PTGER3, POLD1, RORB, CCND2, GPR139, MEGF11, FBXL17, MMP16, TET2, IPO13, PRKAG1, HCN3, BHMT, THSD7B, BLK, P2RY1, CD40, DUSP6, DHODH, PRKCD, ADD1, PDE4B, PDF, PSMB5, CD47, SF3B1, GLS, GALR1, STAB2, TMX2, CACNA2D1, SERPING1, KCNJ3, CACNA1C, MED19, SLC6A9, HDAC7, PSCA, CDK12, KMT2E, FLT3, TEC, CYP17A1, CD248, CUX2, HSPD1, CD58, MAPK3, NDUFA6, ZNF423, GRIN2A, CD34, NFKB1, ZMAT4, TXNRD1, DRD2, GADD45A, PLA2G1B, MARK3, HFE, EGLN2, TCF7L2, MST1R, FGF21, UQCRB, ANKK1, CELA1, KDM4A, GCKR, TAT, HBEGF, EPHB4, PC, ERCC1, KCNH3, KCNG1, S1PR5, KCNQ2, NT5C, MC1R, THOP1, POR, KMT2D, RHOA, KCNG2, RPL13, TUBB3, SCN5A, CSMD1, NEDD4, PBRM1, KCNA4, ESR2, NR1D1, OPCML, PBK, SPG7, CDK10, KCNS1, KCNK16, CSF1, ATXN1L, RXRA, POLR3G, KCNN2, PCSK1, NDUFAF3, B4GALT2, PTGFR, ZNF804A, RBX1, NME1, PSME4, KNG1, CSF3, FGF3, KLK7, KCNJ13, SUFU, NPC1L1, DPEP1, ADH1B, ACVR2B, HTT, VAV1, NFKB2, LAMB2, REV1, MGAM, PSMB10, ABCC10, LAT, SULT1A1, ADGRL3, AKT3, HP, GNL3, CRHR1, KIT, HSPA9, DSE, COP1, NDUFA8, KLC1, OGA, UBA2, FEN1, XPNPEP3, ANKS1B, ADH1A, HNRNPC, HRH3, P2RY13, BACE1, PTGIS, PRKG1, XRCC3, NCOA3, CLOCK, MTTP, GRM1, GAL, PRKACA, MAD1L1, SRMS, CRP, ITIH3, STK4, ATP2A2, APH1A, CD19, ALOX5AP, CACNA1E, TSPO, FOLR1, TSC1, FANCA, SLC4A8, CA12, MCHR1, SLC30A9, PSMC3, PSMD3, NDUFA13, PDE9A, VDR, ADO, RPTOR, CREB1, CATSPER1, NT5C2, ELP5, SLC39A8, GPX5, KCNS3, HSP90B1, HCN1, SERPINC1, PACSIN2, SLC32A1, CD6, DCBLD1, PPP1R13L, GNRH1, MAPT, GRK4, PSMD6, KLB, FGFR1, THRA, SLC22A7, GART, GABRA4, MRM2, FYN, HOMER1, HNF1A, SLC18A2, SULT1A2, SMARCA2, TLR9, DAGLA, FCGRT, TAOK3, DNMT3A, SH2B1, PAK6, SLC28A1, LCAT, SCN8A, PVALB, SLC16A5, FAM178B, SF3B2, POLG, CACNA1G, CD276, NCAM1, PSMB4, OPRD1, RAD52, NME2, HDAC4, F2, REV3L, TLR4, HYAL2, BAK1, TERT, YWHAE, CACNA1D, DIABLO, ZAP70, KCND3, MAPK1, GNA13, ERBB4, MDGA2, LPAR2, LRRC59, ME3, PIM3, PURA, SLC12A4, PON1, METAP1D, IMPDH2, GALNT2, P4HTM, NDUFS3, CHRM4, FOLR2, RFC1, MSANTD1, ARID5B, EIF2B1, ABCB4, CIC, TSPAN5, FOXO3, EGFR, ABCC3, FUT2, CACNA1S, EGR1, SLC12A5, POLR1G, GHR, TOP1, COL6A2, CUL4A, NOS1, BLM, ACVR1B, LIPE, CACNG2, PEBP1, PSMD12, NR1H2, NEK4, NTRK3, CACNB2, APOE, MARK2, MMP9, TRPV4, THRB, FGFR2, FZD7, KDM4C

Column: 12916_2021_2186_MOESM3_ESM.xlsx-Sheet1-Table_S2_Pleiotropic_genes_for_all_pairs_of_14_psychiatric_disorders_identified_by_PLACO_FDR_0_05; 12916_2021_2186_MOESM4_ESM.xlsx-Sheet1-Table_S3_List_of_all_the_unique_pleiotropic_genes_and_the_number_of_psychiatric_disorders_which_were_affected_by_these_genes
Caption: P value method detects 0.05% of genes displaying pleiotropic impact (Additional file 2: Fig. S**3**)  Additional file 3: Table S2. Pleiotropic genes for all pairs of 14 psychiatric disorders identified by PLACO (FDR < 0.05)
Genes (1890): ACTR5, LGALS9B, TUFM, AMT, NDUFA13, HTT, NECTIN2, ATPAF2, H2AC11, SCFD2, DARS2, CELA1, BAG5, TMEM81, SEMA3F, CCAR2, CACNB2, ZNF513, ATP6V0B, ZNF688, CACNG2, EDC4, INKA1, SCAMP4, PNRC1, STARD10, EFNA5, N4BP3, NSD3, KLC2, LGR4, DUSP6, BCAT2, FRMD3, TMX2, CDH8, KDM3B, H2BC14, GPHRA, STIMATE-MUSTN1, BTBD18, MSL2, RPTOR, GRAP2, MBLAC2, RBM14-RBM4, H2AC4, CHST4, PCDH7, LPAR2, TWF2, MYADML2, TMEM127, SRMS, ADHFE1, S1PR5, SLC9B1, REST, GALNT10, APH1A, THAP11, CD34, CENPL, PHOX2A, PSMD3, ULK4, H4C9, NUDT21, RBM5, POLR3G, PLEKHM2, KRTCAP3, GBF1, HNRNPC, MAPK3, SLC39A8, FAM131C, SMC4, CALHM3, WBP2NL, APEH, OTUD7B, TSKU, SCAI, COL8A2, SNRNP200, INO80E, SPG7, HERC6, PKD1L3, QTGAL, SLC18A2, CDK12, ESF1, RIN1, GPX1, ZFYVE21, PSCA, FOXO6, ABT1, H3C2, ADGRL3, SERPINI1, POLD1, SEM1, OPCML, CNIH2, TOPAZ1, ECM1, NAT16, PPP1R13L, SLC7A6OS, ATP2A2, TESMIN, ABCC10, POM121L2, ACSBG1, YIF1A, GET4, PHACTR1, HSPE1, SLC27A5, SLC17A3, ARMC7, ARID1B, TUFT1, KLB, KCNS1, SCN8A, YWHAE, SDR16C5, ALAS1, SAMD1, UQCRC1, WDPCP, PSMC3, TRPV4, ZNF536, SLC67A2, MIPEP, CHMP1A, RPEL1, IQSEC1, VRK2, CXCL17, ME3, RBM4, CCDC87, RAB4B, PTN, YJEFN3, TARS2, SGPP1, LMO4, SHISA9, PLOD3, GATAD2B, LYL1, ORC5, CADM1, FETUB, EPM2AIP1, ADH1A, H2AC6, H2AC1, MRM2, STMN4, MGAM, BCAM, KBTBD4, CSF1, CST6, CLUH, RORB, DNAH2, PMM1, MIA, SCN5A, FGF21, SLC32A1, QRSL1, IZUMO4, AQP5, SMG6, MYL1, ZMAT4, SHISA8, CKAP5, FOLR1, ZNF396, TMEM38B, CRELD2, CREB1, SLC60A2, MCHR1, CAMSAP2, TMEM125, LRFN4, PRICKLE2, GRK4, CIITA, CAMKV, PBRM1, RPS6KA2, FEZF1, ANKRD11, PITPNM2, NUP35, HOMER1, SLC5A6, RASSF5, CTDNEP1, POU2AF3, BEND4, CREB3L1, ST8SIA6, C3orf62, MUC15, LRP1, PCDHA12, EGFR, GRM1, DNAI3, MIPOL1, CRP, PRG3, GART, SMAD1, TMEM82, DVL2, WFDC5, PNPT1, IKZF3, C1QTNF4, ITIH4, XYLB, LUC7L3, EFHD1, PAX5, ASPSCR1, ITGA10, KCTD9, NDUFA8, TMEM44, KCTD2, SPATA31H1, NCKIPSD, OVCA2, ANKDD1B, SATB2, SMARCA2, SDK1, NME2, CATSPER1, MPL, FOXJ1, TRIAP1, ZSWIM6, COQ10B, ADGRD1, PTDSS1, RCN3, GNL3, NWD2, COP1, CORO1A, OR2B2, RASSF1, HHLA2, H3C12, VPS4A, TOMM34, UNC119B, PPIL2, LCE3A, NCAM1, GBA2, AMBRA1, JRK, BHMT, CRTC2, KHDRBS2, DHH, CHADL, TJAP1, BARHL2, FCN1, VWDE, KDM4A, CSTF2T, ZNF132, SAMD12, BANF1, RAPSN, KCNG2, CDK10, MRPL27, ENOX1, ANO10, CCDC89, ABCB4, CLDN7, TXNL1, OR2B6, DAGLA, PSMD5, TOB2, NGEF, OR2AG2, DNAJC22, FAM178B, MLH1, CEACAM21, BABAM2, ANP32E, MARVELD3, SCMH1, TOM1L2, MED8, GLS, CIART, PLCH1, RNF222, KCND3, TCF25, SLC6A9, SRF, TMEM89, UBA2, FES, PTBP2, MAN2A2, PLCL1, KLK13, DPP3, CUL4A, NEUROG2, CPLX2, SGSM2, PSKH1, TERF2, CLCNKA, ALPK3, P2RY1, MTHFD2, TCF7L2, ZNF747, SAR1B, PLCB1, LFNG, CYP20A1, SLC35G5, SPG21, GID4, ADRM1, PCLO, PLCB2, SLC30A3, TMEM215, RPGRIP1, SPPL3, STAR, BACE1, PRMT7, ZNF101, SH3BP2, MSRA, FER1L5, OGFOD2, GPR158, TINF2, FNDC11, MTERF3, BBS1, H2BC13, TET2, TUSC2, EPN3, ANKRD13A, HSPB7, H2BC1, NUDT7, PELI3, MBNL2, NPIPB9, GFRA3, FGF3, PBK, EIF4EBP3, ASTL, ZNF391, NPPB, NT5C, SNTB2, KCNQ2, TBX6, CPXM2, PTPRF, LPIN3, RFC4, BOD1, CUEDC1, FBLIM1, RASSF4, MTMR9, TDG, IMPDH2, LBH, DCLK3, BBS2, NMB, PRPF3, ABI2, SLC25A20, RANBP10, ANKRD23, NDUFS3, VXN, HYAL3, SLC12A4, WWC1, ZNF592, NCOA5, COL7A1, SPTBN2, DHRS11, DGCR8, NPTX1, RIPOR1, EMCN, EGR1, JCAD, PRAG1, SPTSSB, ACTR1A, REV1, SHISA4, ETF1, CLOCK, GSDMB, ARPC1A, TTBK1, PRKG1, ASIC2, ALDH3B1, PCDHA2, RASIP1, CHCHD3, MR1, REEP2, NCOA6, TRANK1, PDXDC1, LRFN2, ADPRS, CLDN15, CREBZF, BOLL, RAB11FIP5, PPP1R13B, H1-2, PCDHA9, H2BC3, HSBP1L1, KLK11, ERICH1, NEK1, FYN, SFMBT1, ASPHD1, GARIN5A, ADD1, HSPA9, OGFOD1, GMEB2, DAG1, ESR2, ANKHD1-EIF4EBP3, CSDC2, SYTL2, POLR3H, DST, GPRIN3, GMIP, H1-6, PLA2G15, ZKSCAN3, ARAP1, KCTD16, BTN2A2, ECHDC2, NAB1, ZSCAN16, PDE1C, PUS7, CCND2, H4C8, RNF126, MLLT11, SCGN, ATXN1L, TRMT2A, CPNE7, NKAPL, BHLHE22, BLM, CCDC63, NUB1, NYAP2, KPNA7, ORMDL3, SEC11A, SF3B1, POLG, TCF4, SLC43A3, PSMD12, H1-4, PTPMT1, CHERP, AS3MT, CTTNBP2, PLD5, IFRD2, RTN4IP1, CD276, SLC35G4, SPATS2, MAPK1, IFT57, RAB3B, RMI1, GAL3ST3, CD19, LARP7, C1orf54, ACADVL, PPP4C, MKLN1, RAI14, NAGA, XKR6, ACSF2, ADH1C, SLC12A5, MAP7D1, LRRC61, LRRC57, GORASP2, RANBP1, CCT7, FADS2, DISP2, NPIPB6, CSNK1G2, CXXC4, TEX47, EPHB4, MOCS3, PAPPA2, MYH13, POLE4, PLEKHA4, C16orf86, PACRG, FCGRT, NICN1, HIVEP2, FEN1, ZNF540, SULT1A2, TUBA1B, TRAIP, PPM1F, RASD1, CRK, PSMB4, ELOVL1, PEX11B, TXNDC5, HYAL1, TAOK2, SPIB, SEMA3B, ACSL3, CCDC152, ZNF106, YPEL1, ZNF223, RHOA, PTPRR, NUPR1, OPRD1, TMEM121, B4GALT2, OTOF, CDKAL1, THOC5, FADS1, RBL1, BTBD9, LCAT, TULP2, PHETA1, NCAN, SRSF9, NRBP1, AGXT2, PPP1CC, MRPS28, TCAIM, PSMB10, ADAMTSL4, KNG1, DSTYK, RRS1, SGF29, HPR, LAT, NT5C2, KLHL20, CD47, ELFN1, PBXIP1, MST1, CALN1, LIPE, MARS2, PHF2, ZNF71, DCBLD1, CYSTM1, H1-5, EIF5, ALDOA, BAG4, SLC66A2, ARIH2, PBX1, ADGRL4, ACTL7B, MRPS23, RIMS1, PLXNA4, UBE2L6, ERI1, PKP4, ACKR5, MEGF8, PDZK1, TNR, SERTAD4, EXOC4, NR2C2AP, BIK, OLFM4, METTL3, CRHR1, SLAMF8, PRUNE2, FOLR2, TLCD3B, POLR3C, CHRM4, ZKSCAN8, TMEM33, RBM33, ZBTB45, SUGP1, FTCD, C1orf56, IMPACT, LRRC45, PPP1R15A, OGA, CD160, ATP6V1C2, CNTN4, LANCL1, SYNDIG1L, AIPL1, GLB1L3, XRN2, MAST2, INSYN1, PIM3, TMEM35B, KIF26B, CALHM1, AIFM3, DENND1A, CACNA1S, ARID5B, KANSL3, PDIA6, AGO3, RAB1B, MRC2, MAP4, UQCC6, DHODH, SRSF12, ZDHHC24, SFXN5, PON3, FLT3, ATP5MJ, DGKG, LHFPL3, MNT, NOLC1, TEF, SPCS1, EGLN2, LRRC37A2, MARK2, HYAL2, RSRC1, LEMD2, CCDC92, ANKRD30A, MED1, GHR, IMMP2L, MOB4, RUMY4, FAM180B, CDC20, SLC22A7, PTGER3, GANC, TERT, RBBP5, FIMP1, FNDC4, ZSCAN9, DNAJB2, NIPSNAP1, NEDD4, CENPE, ISL2, CNST, ATP2A1, ARC, ZNF554, WDR7, LRRC37A, CEP170, TNFAIP8, MPZ, GPS1, SPINDOC, C3orf49, LRRTM4, HDDC3, PPM1N, ZNF521, SLC43A1, H2AC15, RXRA, PDF, RFTN2, TRAPPC3, MDK, GIT2, DHX38, LMBR1L, CAD, PRKAG1, KCNB1, ANO3, TOP3B, RFXANK, PRSS55, CCDC24, SNRNP35, GIGYF2, EMX1, ANKRD35, LMAN2L, KCTD13, C19orf67, PRKACA, SPECC1, CALHM6, ZNF184, WNT9B, AGO2, P2RY13, ASB3, MTFMT, MRPS21, CLDN23, FGF8, LTAP1, KANSL1, BBS9, SLC8A1, DBNDD1, MACROD2, PVALB, SHISA6, GABARAP, C14orf93, ATRAID, EXOG, TMEM117, FAM167A, PLPP5, IER5, CILP2, HRH3, ESRP2, SLC16A5, CNNM4, LTBP2, BEND6, NECAB2, DRC3, PFKFB4, OR10G3, RPRD2, CFHR5, MMP9, PAN3, POU2F3, IFT172, METTL16, CISD2, GABRA4, C11orf58, RNF123, WDR19, C4orf17, ACVR1B, COX6A1, PPA2, DUSP18, SMARCD3, ZNF512, PCDHA3, SALL2, RTN2, BTN2A1, KLK6, GEN1, TRMT10A, OR1L8, OTUB1, SORL1, MTRFR, OSBPL2, MDFI, SPPL2C, TARP, P4HTM, NTRK3, KIZ, FANCI, ADAT3, SIRPD, MRPS33, ANKRD63, MTMR2, ZNF276, SEZ6L2, MOGAT3, KCNK16, GNRH1, ST8SIA5, SLC9B2, RFT1, PSMD6, NPC1L1, MUSTN1, IL27RA, ITIH1, ZNF23, DUS1L, GCKR, SPNS1, TFAP2D, ZNF19, MADD, VSIG10, WDR86, CSE1L, RCOR2, TSPO, MYCBPAP, MPV17, DSE, MRM1, HCN3, SLC39A13, CTDSP2, GDPD3, FLRT1, ERCC1, PPP2R3A, B3GLCT, DTD1, TMEM170B, SRRD, XRCC3, KIT, CRYGN, LRRC47, CCDC25, STAU1, CDC42SE1, RPL13, MCAT, ZSCAN30, DCAF4L1, IGSF9B, MED24, ACTL7A, SEMA4C, HIC1, MZF1, H3C8, HRG, CREB3L4, TMEM131, H2AC16, EME1, SEMA3A, HNRNPK, PBX4, FIS1, RC3H1, H3C11, SRR, TNRC6B, RNF17, TSPAN5, BTN3A2, SLC26A6, EIF2B1, IHO1, UNC45A, MFHAS1, NPRL3, GPC6, SUPT16H, LETM2, ANAPC7, DLK2, GATC, RFNG, CDC14C, TSSK6, KIAA0825, HP, DHX30, PTGIS, ISLR2, SPI1, EIF4A2, HARBI1, KCNA4, PAFAH1B3, PINX1, MCRS1, DNAJC28, BRINP1, GPR87, CHRNB4, H3C10, CKB, MEGF11, H4C1, RBM4B, CCZ1, CUL9, KMT2D, PPTC7, TRIM28, LRRC4C, ZKSCAN4, WFDC12, CADM2, IQCK, TIMM10, NUDCD3, ATP23, PPDPF, NEFH, PCDHA8, CHDH, ZSCAN23, OTX2, SSBP2, ZNF408, SPATA2L, FAM120A, TSNAXIP1, DEMA1, MPHOSPH9, BTN3A3, FBXO41, ZNF318, NTM, THAP3, SPEN, TRIM59, TMED6, NATD1, RTN4RL1, SLC30A9, CACNA2D1, ERF, NBEAL1, ABHD17A, ALOX5AP, NFKB2, UTP18, FMNL3, GRIN2A, PACSIN2, RELN, UCN, ITGA9, ZCCHC7, WDR6, POLR1G, F2, RAB3IL1, POP5, ERBB4, TEC, UQCRHL, SNX8, HAUS2, IFRD1, WBP1L, ETFA, EGR2, GMPPB, CD6, PRIM2, DLX2, TCTN2, BORCS8, ARL14, GAL, SRRM4, PCDHA1, CRIP3, RHBDF1, RBM8A, LAMB2, ZNF14, MEI4, PSME4, ARMH3, NEK11, PRPH, THSD7B, C10orf95, DBN1, H2BC17, XPNPEP3, SLC45A1, ZNF764, SMPD3, CTSF, ECRG4, TLK1, CTCF, ALMS1, CFHR3, KCNH3, NUTF2, PABPC1L, CNNM2, FAM120AOS, SEMA6D, THSD4, TMEM219, MYBPC2, NBPF10, DOP1B, MUC5B, UBQLN1, PRRC2C, ACD, CASQ1, TNN, TXNL4A, SLC7A6, CCS, SPEF2, THRB, HIP1, CRPPA, GULP1, MRPL33, ARL6IP4, VGF, C8orf74, KIF2B, CACNA1C, HSPE1-MOB4, FKBP15, SLC28A1, RNF10, CIAO1, IP6K1, FAM228A, STRADB, NME1-NME2, DMBT1, TCTA, IFT88, SERPINC1, GCSAML, KLC1, CA12, ARPC3, ABCC3, C1orf185, MYO5A, CCDC182, IFT81, FZD7, ACTRT3, FAM222A, RTN4R, CLCNKB, RBMS3, SOX6, NPRL2, PPM1G, APOE, SF3B2, SLC5A12, IP6K3, PCDHA7, GTF2H3, SZT2, AGBL2, YPEL4, RPL13A, OR10G2, PDE4B, SYNE2, STH, ABRAXAS2, POFUT2, SBK1, PMFBP1, FNBP4, YWHAB, SELENOH, HMGN4, TXNL4B, TM6SF2, SOX7, MVP, FUT2, CHGB, NFATC3, LRRC59, CACNA1D, KCNG1, PDE9A, RPL9, NDUFA6, SCAMP1, PRPF40A, PRKD1, ZC3H11D, SHOX2, SLC22A31, H2AC7, ZNF365, THOP1, NOTUM, LSM1, YTHDF2, SPATS2L, SREBF2, CELF1, EML6, FOLR3, TCF20, RILPL2, CYP2D7, DPH1, SCART1, TAOK3, SNX17, ELP1, LDB1, CTNNA3, PRR19, C19orf44, VWC2, LSMEM2, KLF10, GALR1, HAPLN4, CENPM, FAM234A, PURA, HDAC4, ARMC3, ATP13A1, CLVS2, RPS27, FABP7, PPP1R16B, NR1D1, MTTP, VPS45, USP19, EP300, AUTS2, AP3B1, WTIP, FTCDNL1, ARHGAP1, UQCC5, AKTIP, TMEM67, PRKCD, PTGFR, NME1, SLC1A2, ANKK1, CDIPT, MYO15A, CTBP2, TMEM126B, TROAP, VEZF1, HAUS4, SDF2L1, MYRF, RUNX1T1, ZNF470, TMEM132A, KIAA2013, ITIH3, AKAP10, NKX2-2, DPEP2, METAP1D, KIAA0586, UBAP2L, FXR1, EIF2B4, RAD9B, ATG16L2, L3MBTL2, PLEKHO1, SDCCAG8, APOD, RRN3, PIAS3, ZNF322, CTNNB1, FURIN, KCNMB2, GPRC5B, ELP5, DNAJC5G, MEIS1, MAD1L1, ZRANB1, RAPH1, HCN1, UQCC2, WSCD2, CELSR3, PTPRT, C1QTNF9B, ZNF397, EGR4, SMTNL1, PSD, NIP7, MSL1, TAMALIN, TRIM38, PHC2, PPP2R2D, GPR75-ASB3, CNTN2, MYO3B, RBKS, PCDH9, CACNA1I, CDKN2C, SRSF1, NT5DC3, PCDHA11, LURAP1L, ZNF571, SIX3, ITPR3, TMEM161B, SMDT1, FOXA1, TOP1, PPP2R2B, CCDC148, SLC4A8, TRAK1, RBM14, FBXL20, H3C1, MAMSTR, UBA7, HDAC7, PRSS35, KCNS3, RHEBL1, RSAD1, SYNCRIP, B3GNT4, C11orf87, PHF23, SUPT5H, MEF2C, PEBP1, SYT13, HFE, SLC25A34, MAPT, CALHM5, DNAJC11, ARTN, NKX2-4, C1QL4, RNF150, MYBPC3, ANKHD1, ZBTB17, EVPLL, TIE1, SLC35A1, ZMYND10, PIP4K2B, TTC12, NSF, TMEM178B, ZDHHC5, PCDHA5, ZEB2, TP53INP2, TEKT2, BAK1, PHETA2, ENKD1, ADARB1, FBXL17, ARHGAP40, ACER1, ASCL5, ADGRF1, CCDC71, PHF5A, GGT7, GPX6, WNT3, ZGRF1, C2orf69, INA, TMED2, WDR4, GNA13, H4C2, TCF12, FOXP2, KLHDC7A, ACTN3, SNX19, MLN, CIMIP7, OR7E24, JAM3, RTN1, ZHX3, BORCS8-MEF2B, PCCB, TYW5, TLR4, NTAN1, GPX5, C1orf210, MPG, STIMATE, TSC1, SLC4A9, RGPD8, CNNM3, PPM1L, ASTN2, TTLL12, C5orf63, MAP3K14, TLR9, SLC15A3, SOWAHB, STAG1, SYT14, POGZ, TCERG1, MEF2A, VPS41, SLC68A1, ABCD3, IGFBP7, SUFU, PLA2G1B, OSGIN1, LRRC3C, CDCA2, CARMIL1, TBC1D22A, DNAJB7, ZW10, TSPAN2, FOSB, CSPG5, URAD, HSPA2, PLEKHA7, ASH2L, RPS11, COX8A, PCDHA10, IGLL1, PKP2, THRA, KLK7, NCS1, HYI, CAMK2B, PLEKHM1, APOBR, GOLGA6L10, AQR, QTRT1, H4C4, BORCS7, SOX5, PRPF40B, COG8, SPATA20, SERPING1, IP6K2, ERLEC1, KRT82, KLHL5, EEF1A2, SORCS3, NEURL1, IGIP, DGKI, UBE2M, PRDM11, UQCRB, IREB2, DIP2C, VPS29, GMPR, PDXK, NAA40, BARHL1, MLXIP, SPIRE2, NAPSA, SBNO1, RAC3, RFC1, TMEM126A, PPP1R3B, SH2B1, ANKRD44, POR, DLX1, DENND4B, CABP1, C12orf76, IGSF21, YPEL3, GPN3, PPM1M, PUF60, ZNF423, NISCH, C8orf58, FOXP1, DALRD3, SIRPA, C5orf58, VWC2L, HELZ, SFXN2, GFOD2, H2BC12, SLC25A17, CSF3, PEA15, GAPDHS, CYB5B, NTN5, CACNA1G, TMEM145, STK4, TOP6BL, BLK, PALM3, DEF8, IZUMO1, PITX2, DYNC1I2, H2BC11, SRARP, DCC, CASD1, ZC3H8, PFDN1, HIKESHI, ATXN1, SIAE, CD248, GRAMD2B, ACO2, WIPF3, GALNT2, MST1R, UBE2D3, TCTN1, KLHL21, ADO, SNORC, DDHD2, H4C12, MMD2, ADH7, CDK2AP1, DOC2A, ZFTA, FAF1, PHF13, FGFR1, POLR3K, ARPP19, DGKZ, BRWD1, H1-1, NFATC2IP, VDR, ZNF446, ALKBH5, ZNF664, PRPF4, IST1, FAM186B, PDP1, DDN, SCARA3, ZNF573, ST8SIA3, GNAT1, CYP17A1, GPR139, SUPT7L, ZDHHC8, ATXN2L, ISCA2, FADS3, TMEM115, SLC17A4, SULT1A1, FGFR2, STARD9, NUDT17, SPAG9, TTF1, ZNF471, APLF, CD46, EIF5B, MDH1, JPT1, MSGN1, GNAI2, PCDHA6, DRD2, TMEM229B, TRARG1, FCRL6, ATXN7, VAV1, FANCA, KLHDC8B, DNAJC19, POLR2B, RBX1, OR13G1, DNAH10, H2BC5, VPS4B, ZNF165, DNPH1, TFIP11, ATOSA, GPR75, TSR1, NRN1L, GADD45A, TMEM106B, CACNA1E, PACSIN3, SRPK2, MED19, SMIM45, RAD52, H4C3, ST3GAL3, RANGAP1, FUT1, TTLL2, TRMT1, PRKAR2A, AP1G1, DPM1, INPPL1, TBC1D19, ZNF24, NBPF20, SPHKAP, PTK6, DDX55, NFASC, ZBTB37, PON1, GOLGA6L4, UGDH, NOS1, JTB, TMEM258, PDCD2, HIRIP3, TUBB3, STAB2, CUX2, CHMP2A, NINJ1, MANBA, ZNF785, TMEM120A, RILPL1, STAB1, EMB, H3C3, MSI1, ANKS1B, SLC38A3, KCNIP2, DRG2, PPP1R36, TFAP2B, MBTD1, CHAC2, HEPACAM, CRYGS, TAT, CWC22, CIC, SMOC1, MEF2B, YBEY, CA14, PGBD1, ZNF804A, RNF115, NECAP2, CFAP126, ZNF324, DCAF17, CNFN, CCDC83, PAK6, BDH2, NEK4, CD40, PNISR, CTNND1, ZNHIT1, RBM6, FBXL15, PCDHA4, ACVR2B, NUDT1, PRSS16, ADAMTSL3, RANGRF, PRR7, GPN1, PLEKHG7, XPO4, KPNA4, ALG12, HELZ2, GOLGA6L1, H4C13, MAU2, TUBA4B, ZNF704, MARK3, C2orf92, HYDIN, TXNRD1, POC1B, GK2, THOC7, CCDC121, MC1R, KLK9, ATG13, MACROD1, SHB, RBFOX1, RIT2, CYP2D6, LRPPRC, MTCH2, DLGAP2, CD58, EYS, PSMB5, COA8, AKT3, OSBPL3, ZC3H7B, HPS6, TTLL1, NUP160, CSMD1, ELOVL3, RNF111, CATSPERT, MDGA2, INAVA, GTF3C2, CAPN3, ZNF324B, SLC4A1AP, DPEP3, PLEKHA1, RABEP2, SPATA33, NR1H2, KLF16, SLC17A2, GABPB2, HNF1A, RERE, TDRD9, BTN3A1, GPC1, NRXN3, KCNN2, BMAL1, PARD6A, CCDC9B, GLT8D1, DPEP1, H2AC13, CENPT, SCGB2B2, KMT5A, H2BC15, QRICH1, REV3L, PCSK1, CPS1, BTN1A1, SNAP91, IPO13, ST13, DYNLL1, SMARCC1, KCNJ13, PC, MON1A, KLK14, DUSP2, C19orf47, NT5DC2, VPS9D1, RD3L, EMILIN3, PRG2, KCNJ3, NEGR1, DEPP1, COL6A2, H3C4, ANKRD39, PSD3, KMT2E, ALPK1, NFKB1, LIAS, FCHSD2, QKI, ZC3H6, HSD17B14, CUEDC2, COX7B2, GOLGA1, UROD, GATAD2A, DLG2, KDM4C, TADA2A, HECTD3, ASTE1, RP1L1, CLN3, USP4, MSANTD1, ADGRB3, PHGR1, PPRC1, HSP90B1, AFG1L, RBM25, TRIM54, H4C11, LUZP2, UBE2E3, GSDMA, KLK10, FAM216A, DPH2, CARS1, TPRG1, ZNF768, H4C5, CTRL, TLCD4-RWDD3, STARD7, LSS, PACS1, H2AC17, PPP6R3, DNMT3A, SLC46A2, CDHR4, HS6ST3, BSN, CLP1, EXTL3, HSPD1, AMIGO3, DIABLO, ADH1B, TRMT61A, TRMT6, DCXR, INSYN2B, H2AC12, GPIHBP1, TSNARE1, WDR73, HSPH1, H2AC14, NDUFAF3, IL27, SLC39A1, NCOA3, CHAD, ZAP70, BIN2, HBEGF, ACAD10, FOXO3, MRTFA, MMP16, GPM6A, ACADS
